Paper: PMC13602225 (part 1 of 14)
Source: Rummagene, which extracts columns of genes from supplementary tables. Genes are given as human symbols even where the study used another organism, and not in the table's order.

Column: mmc3.xlsx-Sheet1-Table_5_Real-Time_qPCR_Primer_Sequences
Genes (13): CHGA DDIT3 GCG GUSB IFIH1 IFIT2 INS IRF1 ISG15 NKX6-1 RIGI SST TBP

Column: mmc5.xlsx-Sheet1-Table_1_MDA5946T_-_24_h_control_vs_IFNα
Genes (2065): A1CF AACS AAMP AASDHPPT ABAT ABCA2 ABCA3 ABCA7 ABHD12 ABHD16A ACACA ACADVL ACAP3 ACE ACIN1 ACLY ACO2 ACP2 ACSL3 ACTB ACTG1 ACTL6B ACTN1 ACTR1B ADA2 ADAM10 ADAM17 ADAMTS2 ADAR ADCY1 ADCY2 ADCYAP1 ADGRA3 ADGRF3 ADGRG1 ADGRL1 ADI1 ADIPOR1 ADNP ADRA2A ADSL AEBP2 AEN AGA AGAP1 AGO1 AGO2 AGPAT1 AGRN AGTRAP AHCY AHDC1 AIG1 AIP AK1 AKAP12 AKIRIN1 AKT1 AKT1S1 AKT3 ALDH2 ALKBH5 ALKBH7 ALPK3 AMACR AMIGO2 AMPD2 ANAPC11 ANAPC15 ANAPC5 ANK2 ANK3 ANKFY1 ANKH ANKRD13D ANKRD17 ANKRD40 ANKS1B ANKS6 ANO5 ANXA6 AP1G2 AP1M1 AP2A1 AP2A2 AP3B1 AP3D1 APEH APEX1 APH1A APLP1 APMAP APOBEC3F APOL2 APOL6 APPL2 APRT ARB2A ARF5 ARFGAP2 ARFGAP3 ARFGEF3 ARGLU1 ARHGAP24 ARHGAP44 ARHGDIA ARHGEF10L ARHGEF12 ARHGEF9 ARID1B ARID3A ARL10 ARL2 ARL3 ARL5B ARL6IP4 ARL6IP5 ARLN ARMC6 ARMC8 ARMCX1 ARMCX2 ARMCX3 ARMCX4 ARPC1B ARPC5L ARPP19 ARRDC3 ARSD ASB1 ASCC3 ASIC1 ASL ASPHD1 ASS1 ASTN2 ATCAY ATF4 ATG4D ATG5 ATN1 ATOX1 ATP1B1 ATP5F1B ATP5F1D ATP5F1E ATP5IF1 ATP5MC2 ATP5ME ATP5MG ATP5PB ATP6AP1 ATP6V0C ATP6V0D1 ATP6V0E1 ATP6V1B2 ATP6V1F ATP6V1H ATP7A ATP9A ATRN ATRNL1 ATXN2 ATXN7 ATXN7L3B AURKAIP1 AZI2 AZIN1 B2M B3GAT1 B4GAT1 BACC1 BAD BAG1 BAG6 BAK1 BASP1 BAX BAZ2A BAZ2B BBLN BCAM BCAR1 BCAS2 BCAT2 BCCIP BCL2L13 BCL7C BCOR BET1L BEX3 BICD2 BIRC2 BLCAP BLOC1S1 BLOC1S2 BLTP2 BLTP3A BLZF1 BMAL2 BMF BMI1 BORCS5 BPHL BRD2 BRD3 BRD3OS BRI3 BRI3BP BRPF3 BRWD3 BSG BST2 BTBD6 BTG2 BTN3A2 C12orf57 C12orf75 C14orf132 C18orf32 C19orf12 C19orf53 C1GALT1 C1GALT1C1 C1QL1 C1orf122 C21orf58 C2CD2L C2orf68 C3orf38 C3orf52 C4orf33 C5orf24 C6orf62 CA11 CACNA1C CACNA1D CACNA1H CACUL1 CADM1 CADM3 CADPS CALB2 CALCOCO2 CALD1 CALM3 CALR CAMK2N1 CAMK2N2 CAMLG CAMSAP1 CAMSAP3 CAMTA2 CAND1 CANX CAPN1 CAPN2 CAPNS1 CARHSP1 CARM1 CARS2 CASK CASP3 CASTOR2 CBLN1 CBR1 CBX5 CBX6 CC2D2A CCDC120 CCDC124 CCDC149 CCDC167 CCDC28B CCDC50 CCDC69 CCDC92 CCKBR CCNB1IP1 CCNC CCND2 CCNDBP1 CCNG1 CCNI CCNL2 CCNY CCS CCSER2 CCT2 CCT3 CCT5 CD164 CD276 CD36 CD47 CD59 CD63 CD68 CD74 CD99 CDC25B CDC34 CDC37 CDC42BPB CDC50A CDCP1 CDIPT CDK16 CDK18 CDK5RAP3 CDKN1A CDKN1C CDS2 CEACAM1 CEBPG CEBPZOS CELF2 CENPB CERK CFDP1 CFL1 CFLAR CGN CHCHD5 CHD2 CHD3 CHD4 CHD8 CHGA CHGB CHIC2 CHID1 CHLSN CHMP2A CHMP3 CHMP4B CHMP5 CHMP6 CHP1 CHPF CHPF2 CHRNB2 CHST1 CHST11 CHST8 CIAO2B CIB1 CIC CIRBP CISD1 CKB CLASRP CLCN3 CLCN4 CLCN5 CLCN7 CLDND1 CLIC4 CLINT1 CLIP2 CLIP3 CLIP4 CLMP CLN3 CLN5 CLN8 CLOCK CLPP CLPTM1 CLSTN2 CLTA CLTB CMPK2 CMTM4 CMTM6 CMTR1 CMTR2 CNBP CNDP2 CNGA4 CNIH1 CNIH2 CNNM2 CNNM3 CNOT9 CNP CNTN1 CNTNAP2 COA4 COA6 COA8 COBL COL27A1 COL4A5 COL5A2 COL6A1 COMMD6 COMMD9 COMTD1 COPB1 COPG2 COPZ1 COQ10B COQ8B CORO1B CORO7 COX17 COX20 COX7A2 COX7A2L COX8A CPE CPEB2 CPEB4 CPNE1 CPQ CRADD CREB1 CREB3L2 CREBL2 CRMP1 CRTC3 CSDE1 CSNK1A1 CSNK1D CSNK1E CSNK2A2 CST3 CSTF2T CTBP2 CTDNEP1 CTNNBIP1 CTNND2 CTSA CTSB CTSL CTXN1 CUL3 CUL4B CUL7 CXCL14 CXXC4 CXXC5 CXorf38 CYB5D2 CYB5R3 CYBC1 CYFIP1 CYP51A1 CYSTM1 CYTH1 CYTH2 DAB2IP DACH1 DACH2 DAG1 DAGLA DAP3 DBN1 DBNL DCAF10 DCAF5 DCAF6 DCAF7 DCAKD DCDC1 DCP1A DCTN1 DCTN2 DCTN3 DCTN4 DCX DDAH2 DDB1 DDIT3 DDOST DDR1 DDX1 DDX24 DDX39A DDX46 DDX49 DDX5 DDX60 DDX60L DEAF1 DECR1 DEDD DEGS1 DENND2A DENR DFFA DGUOK DHCR24 DHDDS DHRS2 DHRS7 DHX36 DHX8 DICER1 DIP2C DIPK2A DISP3 DLG1 DLG4 DLG5 DLGAP4 DMAP1 DMTN DNAJA1 DNAJB1 DNAJC11 DNAJC4 DNAJC6 DNAJC7 DNASE1L1 DNASE2 DNPEP DNPH1 DOCK1 DOCK6 DOK4 DPH5 DPH7 DPY19L1 DPYSL2 DRAP1 DSG2 DSP DSTN DTD1 DTX3L DUSP16 DUSP18 DVL1 DVL3 DYNC1H1 DYNC1I1 DYNC2I1 DYNLRB1 DYNLT1 DYRK4 DZIP3 ECE1 EDEM1 EDIL3 EEF1A2 EEF1B2 EEF1G EEF2 EEIG1 EFCAB14 EFHC1 EFHD2 EFNB1 EFR3A EGLN1 EHMT1 EI24 EID1 EIF2AK1 EIF2AK2 EIF3A EIF3B EIF3F EIF3H EIF3J EIF3K EIF3L EIF4A2 EIF4B EIF4E3 EIF4EBP2 EIF4G2 EIF4G3 EIF4H ELAC2 ELAPOR1 ELAVL3 ELF1 ELF2 ELF4 ELFN2 ELK4 ELMO1 EMB EMC1 EMC10 EMC7 EML2 EML6 ENO1 ENO2 ENOPH1 ENPP2 ENSA ENTPD4 ENTPD6 ENY2 EPB41L1 EPB41L3 EPCAM EPN1 EPS8L2 EPSTI1 ERAP1 ERBB3 ERC1 ERICH3 ERLEC1 ERO1A ERP44 ERRFI1 ESD ESYT2 ETFB ETV6 EVA1B EVI5L EVL EXT1 F10 FAAP20 FAF2 FAM120AOS FAM171A2 FAM174A FAM177A1 FAM20B FAM20C FAM219B FAM222A FAM234B FAM32A FAM3A FAM50A FAM89B FAR1 FARP1 FASN FASTK FASTKD2 FAXDC2 FBL FBRSL1 FBXL15 FBXL16 FBXL19 FBXL3 FBXO25 FBXO46 FBXO9 FBXW5 FBXW8 FDFT1 FDPS FEM1B FGD1 FGFR1 FIBP FIS1 FKBP1B FKBP8 FLNB FLOT2 FLYWCH2 FMO5 FMR1 FNBP1 FNDC3A FNIP2 FOCAD FOXA1 FOXA2 FOXP1 FOXP4 FRA10AC1 FSTL5 FTH1 FUBP3 FUCA2 FURIN FUS FXR1 FXYD6 FYCO1 G6PD GABARAP GABBR1 GABRB3 GADD45GIP1 GALNT11 GALNT13 GALT GAMT GAP43 GARS1 GAS2L3 GATAD2A GATAD2B GATD1 GC GCC1 GCG GCHFR GCK GCNT1 GCNT2 GDF11 GDI1 GGA1 GLG1 GLRX5 GMDS GNAQ GNAZ GNB1 GNB2 GNG12 GNG4 GNL3L GNPTG GNS GOLGA2 GOLGA3 GOLM1 GOLM2 GOLPH3L GOSR1 GOSR2 GOT2 GP1BB GPAA1 GPBAR1 GPBP1 GPC1 GPC3 GPD1 GPI GPR107 GPR137 GPR180 GPR27 GPX4 GRAMD1A GRHPR GRIA3 GRIK3 GRINA GRN GSDMD GSE1 GSPT2 GTPBP1 GTPBP2 GTPBP6 GUCD1 GUK1 GYG2 H1-0 H2AJ H2BC21 H3-3A HABP4 HADHA HAGH HAGHL HAX1 HBP1 HBS1L HCFC1R1 HCN2 HDAC1 HDAC5 HDAC6 HDGF HDGFL3 HDLBP HEATR5B HECTD4 HELZ2 HEPACAM2 HERC2 HERC5 HERC6 HERPUD1 HEXA HEXB HEXD HINT1 HIPK2 HIPK3 HIRA HM13 HMGCL HMGCR HNRNPA0 HNRNPA3 HNRNPH2 HNRNPU HNRNPUL1 HOPX HPS3 HRAS HS6ST1 HS6ST2 HS6ST3 HSBP1 HSD17B10 HSD17B14 HSH2D HSP90AB1 HSP90B1 HSPA1B HSPA2 HSPA5 HSPA8 HSPD1 HSPE1 HTATIP2 HTATSF1 HTRA1 HUWE1 HYI IDH1 IDH2 IDS IFI16 IFI27 IFI30 IFI35 IFI44 IFI44L IFI6 IFIH1 IFIT1 IFIT2 IFIT3 IFIT5 IFITM3 IFNAR1 IFT20 IFT57 IGBP1 IGF1R IGF2R IGFBP2 IGFBP5 IGFBPL1 IGSF1 IGSF21 IGSF8 IL13RA1 IL17RC IL6ST ILF3 ILK ILRUN IMPDH2 INA INKA2 INO80D INO80E INPP5A INPPL1 INSM1 INSR INSYN1 INTS1 INTS3 IP6K1 IQSEC1 IRAK1 IRF2BPL IRF6 IRF9 IRGQ IRS2 ISCU ISG15 ISG20 ISOC2 IST1 ITFG1 ITGA3 ITGA6 ITGA7 ITGAV ITM2B ITM2C IWS1 JAZF1 JUNB JUND KALRN KAT2B KATNAL1 KAZN KCMF1 KCNC3 KCNH2 KCNH6 KCNK16 KCNMA1 KCNS3 KCTD12 KCTD13 KDELR2 KDM2A KDM3B KDM5A KDM5B KDM6A KDM6B KIAA0586 KIAA1191 KIAA1217 KIF1A KIF3A KIF3B KIF3C KIF5A KIF5C KIFC2 KLC2 KLF10 KLHDC10 KLHDC3 KLHL2 KLHL36 KMT2E KPNA5 KRABD2 KRCC1 KRT18 KRT222 KSR2 LAMP1 LAMP2 LAMTOR1 LAMTOR4 LAP3 LAPTM4A LARP1 LARP4B LASP1 LATS1 LDOC1 LEMD2 LEPROTL1 LGALS3BP LGALS8 LGMN LIMA1 LIMCH1 LIMD1 LIMK1 LIPA LLGL2 LMO2 LMO4 LNPEP LNPK LONRF2 LPCAT1 LRATD2 LRBA LRCH1 LRCH2 LRFN3 LRIG3 LRP1 LRP10 LRP11 LRP1B LRP3 LRP5 LRP6 LRRC10B LRRC41 LRRC4B LRRN2 LSM14A LSM4 LTA4H LTAP1 LTBP3 LUC7L LY6E LYZ M6PR MACF1 MACO1 MACROD1 MACROH2A1 MAD2L1BP MAD2L2 MAGED1 MAGT1 MAL2 MALSU1 MAN2B1 MANEAL MANF MANSC1 MAP1B MAP1LC3A MAP2 MAP2K2 MAP2K6 MAP3K12 MAP3K15 MAP3K4 MAP3K9 MAP4 MAP4K4 MAP6 MAP7 MAP7D1 MAPK13 MAPK3 MAPK6 MAPK8IP1 MAPK8IP2 MAPKAP1 MAPKAPK2 MAPRE3 MARCHF4 MARCHF8 MARCKS MARCKSL1 MAST3 MAST4 MATCAP1 MAVS MAX MBD3 MBTPS1 MBTPS2 MCF2L MCFD2 MCRIP1 MDH2 MDK MDM4 MED16 MED22 MED25 MEGF8 METRN METTL26 METTL9 MEX3D MFAP4 MFSD6 MGAT4A MGAT4B MGLL MGST2 MGST3 MIA3 MIB2 MICAL1 MICOS13 MIDN MIEN1 MIER1 MIF MLLT11 MLLT3 MLLT6 MLST8 MMP24OS MOB1B MOCS2 MORF4L2 MOV10 MPLKIP MPPE1 MPRIP MPST MROH1 MSI2 MSMO1 MSRA MT-ATP6 MT-CO1 MT-CO2 MT-CO3 MT-CYB MT-ND2 MT-ND3 MT-ND4 MT-ND4L MT-ND5 MTA1 MTCH1 MTCH2 MTCL2 MTFR1 MTFR1L MTMR3 MTOR MUC3A MVB12A MVB12B MVK MX1 MX2 MXD4 MXRA7 MYBBP1A MYD88 MYDGF MYEF2 MYG1 MYH10 MYL6 MYL6B MYO16 MYO1C MYO1D MYO5B N4BP1 N4BP2L2 NAA10 NAA38 NALF2 NAPA NAV1 NBEA NBEAL2 NBN NCK2 NCOR2 NCS1 NCSTN NDFIP1 NDN NDUFA11 NDUFA13 NDUFA2 NDUFA9 NDUFAF8 NDUFB11 NDUFB5 NDUFB6 NDUFB7 NDUFB8 NDUFC1 NDUFC2 NDUFS4 NDUFS5 NDUFS6 NDUFV1 NEBL NECAB2 NECAB3 NECAP1 NECTIN1 NECTIN2 NEDD8 NEFM NEK7 NETO1 NEURL1 NFE2L1 NFE2L2 NFIC NHERF1 NIBAN2 NICOL1 NIN NIPA1 NIPSNAP3A NKX2-2 NLGN2 NLRC5 NME2 NME3 NME4 NMI NMNAT2 NMT1 NNT NONO NOP53 NOP56 NOVA2 NPDC1 NPEPPS NR1D2 NR3C1 NR4A3 NRDC NREP NRG1 NRSN2 NRXN1 NSA2 NSD1 NSF NSL1 NSMF NT5C3A NT5DC2 NUB1 NUCB2 NUCLEOLIN NUDC NUDT14 NUDT16L1 NUDT3 NUFIP2 NUTF2 NYAP1 NYNRIN OAS1 OAS2 OAS3 OAZ1 OAZ2 OCLN ODC1 OGDH OGFR OLFM1 ONECUT2 OPTN ORAI2 ORMDL2 ORMDL3 OTUD3 OXA1L OXCT1 P2RX4 P4HTM PABPC4 PACS2 PAF1 PAGR1 PALM2AKAP2 PAM16 PAPOLA PAPSS2 PARK7 PARM1 PARP1 PARP10 PARP12 PARP14 PARP9 PARVA PATL1 PBDC1 PBX1 PBX2 PBXIP1 PCBD1 PCBP4 PCDHA4 PCED1A PCGF2 PCGF5 PCLO PCM1 PCNT PCNX1 PCSK1 PCSK1N PCSK2 PCSK7 PCYOX1 PDHX PDIA3 PDIA6 PDXK PDXP PDZD8 PEA15 PEDS1 PEG10 PEMT PEPD PERP PES1 PEX2 PFDN5 PFKM PFN2 PGD PGLS PGPEP1 PGRMC2 PHB1 PHF1 PHF11 PHF2 PHKA2 PHKB PHLDB3 PHPT1 PI4KA PI4KB PIK3AP1 PIK3R2 PIM2 PIN1 PINK1 PIR PITPNM1 PITPNM2 PITRM1 PKD1 PKIG PKM PKN1 PLA1A PLA2G12A PLAAT4 PLAC8 PLAGL1 PLCB4 PLCG1 PLCXD1 PLD5 PLEC PLEKHA3 PLEKHA6 PLEKHF2 PLEKHG6 PLEKHJ1 PLIN3 PLP2 PLPP3 PLPPR2 PLSCR1 PLSCR3 PLXDC2 PLXNA2 PLXNB2 PLXNC1 PLXND1 PML PMM1 PMVK PNMA1 PNPLA6 PNPLA7 PNPT1 PNRC1 POLD2 POLD4 POLR1D POLR2B POLR2I POLR2L POMGNT1 POR PPDPF PPIB PPIC PPID PPL PPM1K PPP1CA PPP1R10 PPP1R15B PPP1R16A PPP1R1A PPP1R7 PPP2CA PPP2R2A PPP2R2C PPP2R3B PPP2R5B PPP3CB PPP5C PPP6R1 PPT1 PRDM4 PRDX2 PRDX4 PRDX5 PRDX6 PRKACA PRKAR2A PRKCSH PRKD2 PRKDC PRMT1 PRMT6 PRP4K PRPF18 PRPF39 PRPF6 PRPF8 PRR12 PRR14L PRR36 PRR7 PRRC2A PRRC2C PRRG2 PRSS12 PRUNE2 PRXL2A PSD PSD3 PSEN1 PSKH1 PSMA3 PSMA4 PSMB1 PSMB10 PSMB5 PSMB8 PSMB9 PSMC2 PSMD11 PSMD3 PSMD4 PSMD7 PSME1 PSME4 PSMF1 PSMG1 PTBP1 PTBP3 PTGES2 PTK2B PTMS PTOV1 PTPA PTPRF PTPRN PTPRN2 PTPRS PTPRT PTTG1IP PWWP3A PXDN PXN QARS1 QDPR QKI QPCT QPRT QSER1 R3HCC1 R3HDM2 RAB11A RAB11B RAB11FIP4 RAB13 RAB15 RAB18 RAB1A RAB1B RAB22A RAB26 RAB3B RAB3C RAB3D RAB3GAP1 RAB4A RAB5A RAB6B RAB8A RABAC1 RABGAP1L RABGGTB RABL6 RACK1 RAD23A RAI2 RALGDS RALYL RAP1GAP2 RAP2C RAPGEF1 RAPGEF2 RASGEF1B RAVER1 RBBP6 RBCK1 RBM22 RBM3 RBM4 RBM6 RBM7 RBP1 RBX1 RC3H2 RCAN2 RCN1 REC8 REEP1 REEP2 REEP5 RELL1 REPS1 RETREG1 RETREG2 RETREG3 REXO2 RFX3 RFX5 RGL2 RGMA RGS2 RGS4 RHEB RHOA RHOC RHOD RIC1 RIGI RIMKLB RIMS2 RIPK1 RLIM RNASE4 RNF11 RNF114 RNF13 RNF130 RNF187 RNF19B RNF208 RNF213 RNF31 RNF4 RNF43 RNH1 RRAGB RSAD2 RSRP1 RTL5 RTL8C RTN2 RTN3 RUNDC3A RUSC1 S100A11 S100A6 SAFB SAFB2 SAMD9 SAMHD1 SAMM50 SARM1 SAT1 SAT2 SBF1 SC5D SCAF1 SCAMP2 SCAMP5 SCAND1 SCAP SCARB2 SCD SCG2 SCG3 SCLT1 SCN9A SCP2 SCRIB SDC3 SDC4 SDF4 SDHAF1 SDHB SDK1 SDK2 SDR39U1 SEC11A SEC11C SEC14L1 SEC16A SEC24C SEC24D SEC62 SECISBP2 SELENOF SELENOH SELENOK SEMA5A SEPTIN8 SERBP1 SERF2 SERINC1 SERINC2 SERINC5 SERP1 SERPINA10 SERPINF2 SERPING1 SERPINI1 SESN2 SESTD1 SETBP1 SETX SEZ6 SEZ6L SFPQ SGCD SGPP2 SGSM2 SGSM3 SH3BGRL SH3BGRL3 SH3GLB1 SH3GLB2 SH3KBP1 SHANK2 SHARPIN SHC1 SHC2 SHFL SHISA5 SHTN1 SIAH1 SIK2 SIL1 SIN3A SIPA1L3 SLC12A7 SLC18A1 SLC22A17 SLC25A14 SLC25A16 SLC25A22 SLC25A28 SLC25A3 SLC25A39 SLC25A44 SLC25A6 SLC26A11 SLC29A4 SLC2A1 SLC2A11 SLC2A13 SLC30A1 SLC30A9 SLC35A4 SLC35B1 SLC35F5 SLC37A4 SLC38A3 SLC39A14 SLC3A2 SLC41A3 SLC43A3 SLC44A1 SLC4A8 SLC50A1 SLC75A1 SLC7A2 SLC7A5 SLC8A1 SLC9A7 SLC9D1 SLFN5 SLITRK1 SLU7 SMAD3 SMAD4 SMAD5 SMARCA5 SMARCB1 SMARCD1 SMCHD1 SMDT1 SMG5 SMIM15 SMIM32 SMIM7 SMPD1 SMPD4 SND1 SNF8 SNRK SNRNP200 SNRNP27 SNRNP70 SNRPB2 SNRPN SNX12 SNX2 SNX6 SOAT1 SOD2 SORL1 SOS2 SOX12 SP100 SP110 SP140L SP3 SPATA13 SPATC1L SPATS2L SPECC1L SPEN SPG11 SPHK2 SPNS1 SPPL2A SPSB3 SPTAN1 SPTBN1 SPTBN2 SQSTM1 SRF SRM SRP54 SRP9 SRPRA SRSF9 SS18L1 SSNA1 SSRP1 SSTR1 SSU72 ST13 ST6GAL1 ST6GALNAC6 STARD10 STAT1 STAT2 STAT3 STIM1 STK25 STMN1 STMN2 STRAP STRBP STT3B STUB1 STX10 STX12 STX17 SUMF2 SUMO2 SUN1 SUN2 SVBP SWI5 SYAP1 SYNJ2BP SYNRG SYT13 SYT4 SYT5 SYT7 SYTL1 TACC2 TADA3 TAF10 TAF11 TAF7 TAGLN3 TALDO1 TANK TAOK2 TAP1 TAP2 TAPBP TAX1BP3 TBC1D14 TBC1D16 TBC1D9B TBCB TBCC TBK1 TBL1X TBL1XR1 TCEAL2 TCEAL4 TCEAL8 TCF25 TCF3 TDRD7 TDRP TEAD1 TENM1 TENM3 TENT5A TERF2IP TGFBR1 TGOLN2 THOC5 TICAM1 TIGD5 TIMCC TIMM10 TIMM13 TIMM17B TIMP2 TLCD3A TLE5 TLK1 TLN1 TM2D3 TM7SF2 TM9SF1 TM9SF3 TM9SF4 TMA7 TMBIM1 TMED7 TMEM109 TMEM120A TMEM126B TMEM134 TMEM140 TMEM141 TMEM144 TMEM14A TMEM160 TMEM164 TMEM175 TMEM176A TMEM179B TMEM181 TMEM190 TMEM245 TMEM25 TMEM259 TMEM35B TMEM50A TMEM59 TMEM62 TMEM63C TMEM74B TMEM87A TMEM8B TMEM9 TMEM9B TMOD2 TMPRSS6 TMSB10 TMSB4X TMX1 TNFRSF1A TNFSF10 TNR TOB1 TOM1L2 TOMM20 TOMM34 TOMM6 TOMM7 TOR1A TOR1B TOX3 TP53 TP53BP1 TP53INP2 TPGS1 TPRG1L TRAF7 TRAFD1 TRAK1 TRAM1 TRANK1 TRAPPC4 TRAPPC5 TRAPPC9 TRIM14 TRIM2 TRIM21 TRIM25 TRIM26 TRIM46 TRIM5 TRIM56 TRIM9 TRIP12 TRIQK TRIR TRNP1 TRO TRRAP TSC2 TSC22D1 TSHZ2 TSHZ3 TSPAN13 TSPAN3 TSPYL1 TSR3 TTC3 TTR TTYH3 TUBA4A TUBB2B TUBGCP2 TUSC1 TUT4 TUT7 TXNDC11 TXNDC12 TXNDC5 TXNIP TXNL1 TXNL4A TXNRD1 UBA1 UBA52 UBA6 UBA7 UBC UBE2D3 UBE2E2 UBE2I UBE2J2 UBE2L6 UBE2Q2 UBE2QL1 UBE2R2 UBE2V1 UBE4B UBL3 UBL7 UBR2 UBR4 UBTF UBXN1 UBXN11 UBXN2A UBXN6 UCHL1 UCK1 UCP2 UFC1 UFM1 UGDH UHMK1 UIMC1 ULK1 UNC119 UNC13A UNC13B UNC80 UNC93B1 UQCRB URI1 URM1 USF2 USH1C USP10 USP12 USP18 USP22 USP25 USP33 USP34 USP9X UTP23 UVSSA UXT VAC14 VAMP2 VAMP3 VAMP8 VAPB VARS1 VASP VAT1 VCF2 VCPIP1 VDAC2 VEGFB VEZF1 VIL1 VIM VLDLR VMA22 VPS13A VPS26B VPS26C VPS28 VPS36 VPS39 VPS52 VPS53 VPS54 VTN VWA1 VWA5A VWA5B2 VWA8 WASF3 WASHC4 WASL WBP1 WBP4 WDFY1 WDFY3 WDR13 WDR37 WDR45B WDR59 WDR6 WDR82 WIPI1 WNK1 WNK3 WSB1 WSB2 WWC3 XAB2 XAF1 XIAP XKR7 XPNPEP1 XRN1 YBX1 YEATS2 YIPF3 YPEL5 YTHDF3 YWHAE YWHAZ YY1 YY1AP1 ZBTB1 ZBTB20 ZBTB33 ZBTB4 ZBTB46 ZBTB48 ZC3H7B ZC3HAV1 ZCCHC2 ZDHHC1 ZDHHC14 ZFTA ZFYVE27 ZMAT3 ZMYM3 ZMYND11 ZNF146 ZNF219 ZNF24 ZNF260 ZNF274 ZNF358 ZNF410 ZNF423 ZNF428 ZNF467 ZNF512 ZNF580 ZNF618 ZNF644 ZNF687 ZNF706 ZNFX1 ZNHIT1 ZNRF2 ZSCAN18

Column: mmc5.xlsx-Sheet1-Table_2_MDA5946T_-_24_h_control_vs_poly_I_C
Genes (382): ABHD16A ACD ACTB ACTG1 ACTR1A ACVR1B ADA2 AEBP2 AHCYL2 AKAP11 AKAP8 AMPD2 ANKRD40 ANKS1B ANKS6 AP1B1 APH1A APOL6 AQR ARAF AREL1 ARF1 ARHGEF12 ARID1B ARPP19 ASS1 ATP11A ATP5F1E ATP5MC2 ATP5ME ATP6V0E1 ATP6V1G1 ATP6V1H BASP1 BBC3 BCAR1 BCOR BEX1 BEX2 BEX3 BHLHE41 BKGD BLTP2 BMPR2 BRD4 C12orf57 C19orf53 C22orf42 C2orf68 CALM1 CALM3 CAMK1D CAMK2N1 CANX CAPRIN2 CARHSP1 CBX6 CCDC14 CCDC50 CD24 CD59 CD68 CD81 CD99 CDC5L CFL1 CHD4 CHD7 CHKA CHMP1B CIC CIRBP CLTA CNGA3 CNPY3 COG1 COG4 COL4A5 COMMD7 COPA CRKL CSNK2A2 CSTB CUEDC1 CYB5B CYB5R3 CYC1 CYSTM1 DBI DCAF10 DCAKD DDB1 DECR1 DENND4B DERL1 DGUOK DHCR7 DHRS7 DIP2C DNAJC11 DNAJC5 DUSP3 EBP EIF2B4 EIF3B EIF4B ELOF1 EMC7 ENSA EPCAM EPHX1 EPM2AIP1 EPN1 ERICH3 ERO1A F10 FAAH2 FADS2 FAM20C FAM241B FBRSL1 FBXO9 FDFT1 FKBP15 FLYWCH2 FMC1 FNIP2 FNTA FXR2 GAD2 GCH1 GNAI2 GNAZ GNG12 GPBAR1 GRSF1 GTF2A2 GUCD1 H1-10 H2AJ HAPSTR1 HEPACAM2 HEXA HEXB HLTF HMGCR HNRNPDL HS2ST1 HTATSF1 HUWE1 IDI1 IFRD1 INA INTS10 IRF3 IRF6 ISCU ITCH ITM2B JAZF1 JUN KANSL1 KCNC3 KDELR1 KPNB1 KRT18 LAMTOR2 LARP1 LATS1 LCOR LENG8 LMO2 LRP10 LRP11 LRRC41 LY6H MAFB MAGED1 MAGED2 MAML1 MAML3 MANF MAP2K2 MAP7 MAPK8IP2 MARCHF9 MCF2L MCOLN3 MDH2 MED25 MEF2A MFAP2 MFAP4 MIDN MKLN1 MLLT3 MMP24OS MOB1B MSL1 MSMO1 MSN MT-CO1 MT-CO2 MT-CO3 MT-CYB MT-ND4L MT-ND5 MTCH2 MYH10 MYH14 NAA38 NALF1 NAXE NDUFA9 NDUFC2 NDUFS5 NEMF NHERF1 NHERF2 NIPBL NIPSNAP1 NONO NRAS NUTF2 OAZ1 OCIAD2 OGFOD3 OTUB1 OTUD5 PAN3 PARM1 PATZ1 PCDHA4 PCGF2 PCM1 PDZD8 PDZK1 PERP PFDN5 PGD PGF PGPEP1 PHC3 PHF10 PHF3 PHF6 PHLDA3 PIK3C2B PIM2 PITPNA PJA1 PKDCC PLCB4 PLD3 PLEKHF2 PLP2 PNRC1 POLR1D POLR3A POM121 POMGNT1 PPDPF PPP1R16A PRDX2 PRDX6 PRKACB PRKAR1A PRPF6 PRPSAP2 PRR12 PRRC2B PRUNE2 PSMD11 PSMF1 PTPA PTTG1IP PUM1 PYGB QDPR RAI1 RALA RAP1GAP2 RAPGEF1 RBM3 RBM6 RELCH REPS1 RERE REXO4 RIMOC1 RNASE4 RNF139 RNF167 RNF208 RNF44 ROCK1 RPTOR RTL8C RUSC1 SCARB1 SCFD1 SCG5 SCGN SCN3A SEC14L1 SERF2 SERINC1 SERPINF2 SERTAD2 SF3B5 SGSM3 SGTA SH3BGRL3 SH3GLB1 SH3GLB2 SKIC8 SLAIN2 SLC11A2 SLC25A1 SLC27A4 SLC2A13 SLC35B1 SLC3A2 SMG5 SNAP25 SNX12 SOX12 SPCS1 SRCAP SREBF2 SRP9 SSBP4 STK24 STK4 STMN1 STRN4 STX1A SUB1 SUCO SUMO3 SYMPK SYP TASOR TATDN2 TCF25 THAP11 TIGD5 TIMM17B TIMM9 TIMP1 TMEM132A TMEM33 TMEM50A TRAF3IP2 TRIP12 TRMT1L TRNP1 TSPAN7 TUSC2 TXNDC11 UBA52 UBA6 UBE2E2 UBQLN2 UFC1 UQCR10 USP33 UTP3 VASP VKORC1 WDFY3 WNK2 XBP1 YIF1A YIPF5 ZBTB46 ZBTB7B ZDHHC5 ZDHHC9 ZFAND1 ZNF384 ZNF652

Column: mmc5.xlsx-Sheet1-Table_3_MDA5946T_-_24_h_control_vs_CVB3
Genes (1197): AASDHPPT ABCA2 ABCD3 ABHD16A ACAP3 ACAT1 ACBD5 ACD ACIN1 ACLY ACTB ACTG1 ACTR10 ACTR2 ADA2 ADAM10 ADAM9 ADAMTS2 ADGRL1 ADRA2A AEBP2 AGA AGFG1 AGO1 AGO2 AGPAT1 AGPAT5 AGRN AHDC1 AKAP8 AKIRIN1 AKT2 ALCAM ALDH1A1 ALDH9A1 AMBRA1 AMFR AMPD2 ANAPC16 ANKRD11 ANKRD13D ANKRD17 ANKS6 ANXA5 ANXA6 ANXA7 AP1G1 AP1G2 AP1S1 AP2A1 AP2B1 APIP APLP1 ARAP1 ARCN1 ARFGAP1 ARGLU1 ARHGAP35 ARHGAP5 ARHGDIA ARHGEF7 ARID3A ARID3B ARL1 ARL3 ARL6IP4 ARL6IP5 ARLN ARMCX3 ARRDC1 ARRDC3 ARRDC4 ARSD ASAP1 ASB1 ASCL1 ASNSD1 ATCAY ATN1 ATOX1 ATP11A ATP1B1 ATP2B1 ATP5F1A ATP5F1B ATP5F1D ATP5F1E ATP5IF1 ATP5MC2 ATP5MK ATP6AP2 ATP6V0B ATP6V0D1 ATP6V0E1 ATP6V1A ATP6V1B2 ATP6V1F ATP6V1H ATP8B2 ATP9A ATRAID ATXN10 ATXN2 ATXN2L ATXN7L3B B2M BASP1 BAZ2B BBC3 BCAP31 BCAR1 BCAS2 BCL2L1 BCL7C BCL9L BCOR BEX2 BEX3 BEX4 BEX5 BICD1 BMI1 BNIP3L BPNT2 BRD3 BRD4 BRSK1 BSG BSN BTBD1 BTBD2 BTF3L4 BTG2 BUD23 C12orf57 C18orf32 C19orf53 C1GALT1C1 C1QL1 C21orf58 C2orf68 CA11 CACNA1H CACNA2D1 CADPS CALB2 CALCOCO2 CALM1 CALM2 CALM3 CAMK2N1 CAMK2N2 CAMSAP3 CAND1 CANX CAPN1 CAPN2 CAPNS1 CAPRIN2 CAPZB CASC3 CASP3 CASZ1 CBFA2T2 CBFB CBX4 CBX6 CC2D2A CCDC120 CCDC124 CCDC159 CCDC28B CCDC47 CCDC92 CCM2 CCNC CCNG1 CCNG2 CCNI CCNL2 CCT6A CD164 CD24 CD276 CD59 CD99 CD99L2 CDC123 CDC42BPA CDC42SE2 CDH2 CDH22 CDK16 CDK5RAP3 CDKN1B CDRT4 CEBPZOS CELF2 CELF3 CEPT1 CERK CFL2 CHD4 CHGA CHGB CHP1 CHPF CHPF2 CHST11 CIAO3 CIC CISD1 CISD2 CKB CLASRP CLINT1 CLTB CMTM6 CNIH4 CNNM2 CNOT10 CNPY2 CNPY3 COA3 COBL COMMD7 COMMD9 COMTD1 COPA COPB1 COPB2 COPS5 COQ10B CORO1B CORO7 COX4I1 COX6A1 COX6C COX7A2L CPE CPLX2 CPNE1 CPNE3 CREBZF CRELD2 CRYZ CSDE1 CSNK1A1 CSNK1D CST3 CSTB CTNNB1 CTNNBIP1 CTSL CTTNBP2NL CUL3 CUL4B CXXC5 CYCS CYP51A1 CYRIB DAPK3 DCAF10 DCAF7 DCAKD DCTN6 DDAH1 DDB1 DDR1 DDX1 DDX5 DDX6 DEAF1 DECR1 DEGS1 DENND2A DGUOK DHRS7 DHX9 DIDO1 DIP2C DLD DLG4 DLG5 DMTN DMWD DNAJA1 DNAJA2 DNAJB1 DNAJB12 DNAJB2 DNAJC3 DNAJC4 DNAJC5 DNAJC6 DNAJC7 DOK4 DPH3 DPH7 DPY30 DRAP1 DSG2 DSTN DUSP1 DUSP16 DUSP26 DVL1 DYNC1I1 DYNLL2 DYNLRB1 DYNLT3 EDEM3 EDIL3 EEF1A2 EEF2 EFHC1 EHMT1 EID1 EIF1 EIF2AK1 EIF2S3 EIF3J EIF4A1 EIF4EBP2 EIF4G2 EIF4G3 EIF5 ELF1 ELFN2 ELL2 ELOVL5 EMC7 ENO1 ENO2 ENOPH1 ENPP2 ENSA ENY2 EPCAM EPHX1 EPM2AIP1 EPN1 EPS8L2 ERBB3 ERC1 ERGIC3 ERLEC1 ERRFI1 ESD ETFA ETFB ETNK1 EVI5L EVL EXOC6B F10 FAM120AOS FAM199X FAM20C FAM222A FAM234A FAM241B FAM32A FAM3C FAM91A1 FASTK FBH1 FBLL1 FBLN7 FBXL12 FBXO46 FBXW4 FCGRT FDFT1 FH FIBP FKBP15 FLCN FLYWCH2 FNBP4 FNDC3A FOS FOXN3 FOXP1 FOXP4 FUS FXYD6 FYRD1 FZR1 G3BP2 GABARAP GAD2 GDF11 GFPT1 GINM1 GLRX5 GLUD1 GMFB GNAI1 GNAI2 GNAO1 GNAQ GNAZ GNG10 GNG12 GNS GOLGA3 GOLGA8B GOLM2 GPBAR1 GPC1 GPR27 GPRC5C GPX4 GRHPR GRIA3 GRIPAP1 GSE1 GSK3A GSK3B GSR GSTA4 GSTM3 GTF2A2 GTF3C6 GTPBP4 H1-0 H2AJ H2AZ1 HACD3 HADHA HADHB HAPSTR1 HDAC2 HDAC5 HDGF HECTD4 HEPACAM2 HEXA HID1 HIGD1A HIGD2A HINT1 HMGCR HMGCS1 HMGN3 HNRNPC HNRNPD HNRNPDL HNRNPH2 HNRNPK HNRNPU HPCA HS2ST1 HS6ST2 HSD17B10 HSF1 HSP90B1 HSPA1B HSPA5 HSPA9 HSPD1 HSPE1 HTATSF1 IARS2 ICMT IDH1 IDI1 IFRD1 IFT57 IGFBP5 IGSF21 IL13RA1 IMMP2L INPPL1 INSM1 INSYN1 INTS3 IP6K1 IQSEC1 IREB2 IRF3 IRGQ ISCU ISOC1 ISOC2 ITFG1 ITGAV ITGB1 ITM2B ITPK1 JADE3 JUN JUND KANSL1 KAT7 KCMF1 KCNC3 KCNH6 KDELR1 KDELR2 KIF1A KIF3C KIF5B KIFC2 KLC1 KLF10 KLF12 KLHDC10 KLHDC8B KMT2B KNDC1 KPNA1 KPNA3 KPNA4 KPNA6 KRT18 KTN1 LAMP2 LAMTOR3 LAPTM4A LAPTM4B LARP4B LASP1 LDB1 LENG8 LEPROTL1 LGALS3BP LIN7B LIPA LMAN1 LMAN2 LMBR1L LMBRD1 LMO2 LMX1B LPCAT1 LRBA LRP3 LRPAP1 LRRC4B LRRN2 LSM4 LTAP1 LTBP3 LUC7L LUC7L2 LUC7L3 LZTS2 MAF1 MAGED1 MAGED2 MAGEH1 MAL2 MAML1 MAML3 MAN1A1 MANBAL MANEAL MANF MANSC1 MAP2K4 MAP3K10 MAP3K12 MAP4K4 MAP7 MAP7D1 MAPK1 MAPK10 MAPK6 MAPK8IP2 MAPKAPK2 MAPRE3 MARCKS MARCKSL1 MARK3 MAST3 MATCAP2 MAVS MBD3 MBTPS2 MCF2L MCFD2 MCOLN3 MCRIP1 MDH2 ME2 MED25 MEP1A MEST METAP2 METTL9 MGAT4B MGST2 MIB1 MIB2 MICAL1 MICOS10 MIMS2 MINK1 MLLT3 MLST8 MLXIPL MMGT1 MMP24OS MOB1B MORC2 MORF4L2 MOSPD2 MPC2 MPRIP MROH1 MSMO1 MT-ND4L MT-ND5 MTA1 MTCH1 MTCL2 MTCL3 MTSS1 MTSS2 MVB12B MVD MXD4 MYBBP1A MYEF2 MYH14 MYL6B MYO16 MYO18A MYO1C MYO1D NACC1 NALF2 NARS1 NAV3 NAXE NBEA NCKAP1 NCKAP5L NCOR2 NCS1 NDFIP1 NDUFA1 NDUFA2 NDUFA3 NDUFA5 NDUFAB1 NDUFB2 NDUFB3 NDUFB4 NDUFB7 NDUFB9 NDUFC1 NDUFC2 NDUFS1 NDUFS2 NDUFS5 NDUFV3 NEK7 NFASC NFIC NFKBIL1 NHERF1 NHP2 NIPBL NIPSNAP1 NIPSNAP3A NKIRAS2 NKX2-2 NLK NLRP2 NME3 NONO NOP10 NOP53 NOVA2 NPC2 NPDC1 NR3C1 NR4A3 NRAS NUCB1 NUDC NUDT16L1 NUMB NUMBL NUS1 NYAP1 OAS1 OCIAD1 ODC1 OGG1 ONECUT2 OS9 OSTC OTUD5 PABPC1L PACS1 PAFAH1B3 PAGR1 PAM PAPOLA PARM1 PARP6 PATJ PATZ1 PBDC1 PBX2 PCBP4 PCED1A PCGF2 PCMT1 PCSK1N PCYT2 PDCD4 PDE6D PDHB PDIA3 PDIA6 PDZD11 PDZK1 PDZRN3 PEA15 PEBP1 PEX2 PGLS PGRMC2 PGS1 PHF10 PHF2 PHF6 PHKA2 PILRB PJA2 PKIB PKIG PKM PKN1 PLAA PLCB4 PLEC PLEKHA1 PLEKHA6 PLEKHB2 PLS3 PLXNA1 PLXNA2 PLXNA3 PLXNB1 PLXNB2 PLXNC1 PMVK PNISR PNMA2 PNPLA7 POGZ POLR1D POLR2B POLR2L POMP PPDPF PPIB PPM1A PPP1CB PPP1R10 PPP1R16A PPP1R1A PPP1R37 PPP1R9A PPP1R9B PPP2CA PPP2R5B PPP3R1 PPP4R3A PPP5C PPP6C PPP6R1 PRAF2 PRCC PRDX4 PRDX6 PREPL PRKAR1A PRNP PRPF39 PRPF8 PRPSAP2 PRR12 PRR14 PRR14L PRR36 PRRC2A PSAP PSMA2 PSMB1 PSMB2 PSMB4 PSMB5 PSMC2 PSMD10 PSMD3 PSMD4 PSME1 PSME4 PSMF1 PSMG1 PSMG2 PTEN PTGES2 PTMS PTPRD PTPRF PTPRN PTPRN2 PTPRS PTS PTTG1IP PXN PYURF QPCT QPRT R3HDM2 RAB11A RAB13 RAB14 RAB15 RAB17 RAB18 RAB1A RAB26 RAB2A RAB5A RABAC1 RABGGTB RABL6 RAC1 RACK1 RAI1 RALBP1 RANBP3 RAP1GAP RAP1GAP2 RAP2C RBFOX2 RBM10 RBM15B RBM3 RBM39 RBM47 RBM6 RBMX RCN1 REEP2 RELL1 REPIN1 RERE RFK RFX3 RFX6 RGL2 RGS2 RHBDD2 RHOB RIC3 RIMBP2 RLIM RMND5A RNF103 RNF128 RNF14 RNF208 RNF7 RNH1 ROMO1 RPRD1A RSRP1 RTL8C RUBCN RUNDC3A RUNX1T1 RXRA RYR1 S100PBP SAFB SAFB2 SAMD12 SAP18 SAR1B SART1 SC5D SCAF1 SCAMP5 SCAP SCARA3 SCARB2 SCCPDH SCD SCP2 SDC2 SDC4 SDF4 SDHB SDR39U1 SEC11A SEC13 SEC16A SEC24D SEC61A1 SEC61B SEC62 SEC63 SECISBP2 SELENOF SELENON SEM1 SENP2 SENP6 SEPHS1 SEPTIN2 SERF2 SERINC1 SERPINF2 SESN3 SESTD1 SET SETD5 SF3B3 SF3B5 SFT2D2 SGSM3 SGTA SH3BGRL SH3GLB1 SH3YL1 SHARPIN SHC2 SIAH1 SIGIRR SKI SKIC3 SLC16A9 SLC1A4 SLC25A1 SLC25A23 SLC25A33 SLC25A4 SLC26A11 SLC29A4 SLC2A1 SLC2A11 SLC2A13 SLC30A1 SLC35B1 SLC35E1 SLC35G2 SLC35H1 SLC38A7 SLC39A9 SLC43A1 SLC43A2 SLC8A2 SLU7 SMAD5 SMARCA1 SMARCA5 SMARCB1 SMIM15 SMIM26 SMPD1 SMPD4 SMS SNRNP27 SNRNP70 SNU13 SNX3 SOAT1 SORBS2 SOS2 SOX12 SOX4 SPATC1L SPCS1 SPIN3 SPINDOC SPIRE2 SPOPL SPPL2A SPTBN4 SRCAP SRF SRI SRP54 SRP72 SRP9 SRSF3 SRSF5 SSR3 SST SSU72 ST6GAL1 ST6GALNAC5 STAT3 STK25 STK40 STMN1 STMP1 STRN4 STT3A STT3B SUPT5H SUPT6H SYNGAP1 SYT7 SYTL1 TADA3 TAF13 TAF7 TAGLN2 TAOK2 TARBP1 TATDN2 TBC1D9B TBCB TBL1X TBL1XR1 TCEA2 TCEAL2 TCF25 TCF3 TCP1 TDP2 TDRP TERF2IP TFRC THAP11 THBS3 TIAL1 TIGD5 TIMM23 TLCD3A TM9SF2 TM9SF3 TMA7 TMBIM6 TMED1 TMED3 TMED5 TMED7 TMEM106B TMEM132A TMEM14A TMEM167A TMEM167B TMEM175 TMEM176A TMEM176B TMEM183A TMEM230 TMEM50A TMEM59 TMEM94 TMUB2 TNRC18 TOB1 TOGARAM2 TOLLIP TOMM20 TOMM5 TPD52L2 TPGS1 TPM1 TRAM1 TRAPPC9 TRIM9 TSHZ1 TSHZ2 TSHZ3 TSPAN13 TSPAN17 TSPAN3 TSPAN6 TSPAN7 TSPOAP1 TTC14 TTLL3 TUBA1A TUBA1B TUBGCP2 TUFM TULP4 TUSC3 TXNDC11 TXNDC12 TXNDC17 TXNIP TXNRD1 UAP1 UBA5 UBA52 UBAP2L UBB UBE2A UBE2B UBE2D3 UBE2E2 UBE2G1 UBE2H UBE2J1 UBE2O UBE2R2 UBE2Z UBE3A UBE4B UBL3 UBL5 UBL7 UBR4 UBTF UBXN6 UFM1 UGCG UGDH UGT8 ULK1 UNK UQCRC1 UQCRFS1 UROS USF2 USO1 USP14 USP18 USP24 USP9X VAC14 VAMP3 VASH1 VASP VDAC1 VEGFA VEZF1 VKORC1 VLDLR VPS13B VPS28 VPS41 VWA5B2 WDFY3 WDR13 WDR26 WDR83OS WIPF2 WSB1 WSB2 WWOX XBP1 XIAP XKR6 XRN2 YBX1 YES1 YIF1A YIPF4 YIPF6 YPEL3 YTHDF3 YWHAE YWHAZ ZBED1 ZBTB20 ZBTB46 ZBTB7B ZC3H7B ZDHHC14 ZDHHC5 ZER1 ZFP36L2 ZFR ZFTA ZMAT2 ZNF24 ZNF251 ZNF263 ZNF274 ZNF337 ZNF358 ZNF423 ZNF516 ZNF580 ZNF609 ZNF638 ZNF706 ZNF783 ZNF821 ZSCAN18 ZSCAN30
